Paper: PMC1552070
Source: Rummagene, which extracts columns of genes from supplementary tables. Genes are given as human symbols even where the study used another organism, and not in the table's order.

Column: 1471-2164-7-197.nxml--Mucin
Caption: mucins in man, mouse, chicken and the fish Fugu rubripes is shown in Table **1**  Mucins identified in man, mouse, chicken and puffer fishMUC1MUC2MUC3MUC4MUC5ACMUC5BMUC6MUC7MUC10MUC12MUC13MUC14MUC15MUC16MUC17MUC19MUC20Ovomucin
Genes (15): EMCN, MUC1, MUC12, MUC13, MUC15, MUC16, MUC17, MUC19, MUC2, MUC20, MUC4, MUC5AC, MUC5B, MUC6, MUC7
